Paper: PMC11568333
Source: Rummagene, which extracts columns of genes from supplementary tables. Genes are given as human symbols even where the study used another organism, and not in the table's order.

Column: 41467_2024_54213_MOESM4_ESM.xlsx-Figure_S3-Unnamed_6
Genes (9): LIPC, LIPG, LIPH, LIPI, LPL, PLA1A, PNLIP, PNLIPRP1, PNLIPRP2
